Paper: PMC4304881
Gene lists read by software from the paper's tables and supplementary files (Rummagene). Names were converted to human gene symbols, whatever the organism studied; row order is not kept.

Column: MOL2-9-527-s010.xls-Sheet1-Gene_Symbol
Caption: Supplementary data  Click here for additional data file
Genes (117): ABCE1, ACTB, ACTL6A, AMOT, ATP1A1, BIRC5, BUB1B, CAD, CALU, CARS1, CCDC86, CCL20, CCT5, CCT6A, CCT7, CDC20, CIP2A, CKAP5, CKMT1B, CLDN8, COL8A1, CSE1L, CTPS1, DAPK1, DDX21, DNAJC2, DSC2, DTYMK, DUSP6, EBNA1BP2, ECT2, EIF2S2, EIF3B, EPGN, EPRS1, ERBB3, EVPL, GEMIN5, GRPEL1, GTPBP4, HSPA9, IARS1, INCENP, KIF11, KIF20B, KPNB1, LARS1, LIN9, LSM4, MAK16, MAN2B2, MAOA, MT1E, MTBP, MTHFD1L, NCAPH, NDC80, NHP2, NOC3L, NOP2, NSF, NUCLEOLIN, NUF2, NUP155, NUP205, NUP93, PDAP1, PDCD11, PFDN2, PLCXD3, PLD2, PLK1, PLXDC2, PPP1R15A, PPRC1, PRIM1, PSCA, PSMA7, PSMD14, PUF60, RABGGTB, RAN, RANBP1, RANGAP1, RFC4, RNPS1, RRP1B, RRP9, RUVBL1, RUVBL2, S100A3, SEC61G, SHMT2, SMC2, SMC4, SNRPA1, SNRPD1, SNRPF, SNX33, SSH3, TARS1, TCOF1, TIMELESS, TKT, TLE2, TOP1, TSC22D4, TUBA1B, TUBA1C, U2AF1, UTP20, VARS1, WDR36, WDR43, WNT7B, YARS1, ZBTB16

Column: MOL2-9-527-s010.xls-Sheet2-PLK1
Caption: Supplementary data  Click here for additional data file
Genes (116): ABCE1, ACTB, ACTL6A, AMOT, ATP1A1, BIRC5, BUB1B, CAD, CALU, CARS1, CCDC86, CCL20, CCT5, CCT6A, CCT7, CDC20, CIP2A, CKAP5, CKMT1B, CLDN8, COL8A1, CSE1L, CTPS1, DAPK1, DDX21, DNAJC2, DSC2, DTYMK, DUSP6, EBNA1BP2, ECT2, EIF2S2, EIF3B, EPGN, EPRS1, ERBB3, EVPL, GEMIN5, GRPEL1, GTPBP4, HSPA9, IARS1, INCENP, KIF11, KIF20B, KPNB1, LARS1, LIN9, LSM4, MAK16, MAN2B2, MAOA, MT1E, MTBP, MTHFD1L, NCAPH, NDC80, NHP2, NOC3L, NOP2, NSF, NUCLEOLIN, NUF2, NUP155, NUP205, NUP93, PDAP1, PDCD11, PFDN2, PLCXD3, PLD2, PLXDC2, PPP1R15A, PPRC1, PRIM1, PSCA, PSMA7, PSMD14, PUF60, RABGGTB, RAN, RANBP1, RANGAP1, RFC4, RNPS1, RRP1B, RRP9, RUVBL1, RUVBL2, S100A3, SEC61G, SHMT2, SMC2, SMC4, SNRPA1, SNRPD1, SNRPF, SNX33, SSH3, TARS1, TCOF1, TIMELESS, TKT, TLE2, TOP1, TSC22D4, TUBA1B, TUBA1C, U2AF1, UTP20, VARS1, WDR36, WDR43, WNT7B, YARS1, ZBTB16

Column: MOL2-9-527-s010.xls-Sheet3-Symbol
Caption: Supplementary data  Click here for additional data file
Genes (19): BIRC5, CKAP5, CLDN8, COL8A1, DDX21, DUSP6, HSPA9, IARS1, KIF11, LARS1, MTHFD1L, NCAPH, NUF2, PFDN2, PLK1, PSCA, RANGAP1, TCOF1, TUBA1C

Column: MOL2-9-527.nxml--Gene_symbol
Caption: shRNA screen. The data for the top 20 of these genes are shown in **Table 5**  Top 20 genes uncoupled from EGFR regulation in SUM‐149 cellsPLK1DUSP6IARSPSCANUF2CLDN8RANGAP1BIRC5KIF11DDX21TCOF1NCAPHMARSPFDN2LARSMTHFD1LPRKCDTUBA1CHSPA9CKAP5
Genes (19): BIRC5, CKAP5, CLDN8, DDX21, DUSP6, HSPA9, IARS1, KIF11, LARS1, MTHFD1L, NCAPH, NUF2, PFDN2, PLK1, PRKCD, PSCA, RANGAP1, TCOF1, TUBA1C
